Paper: PMC9751427
Source: Rummagene, which extracts columns of genes from supplementary tables. Genes are given as human symbols even where the study used another organism, and not in the table's order.

Column: Table3.xlsx-Supplementary_Table_3-Unnamed_1
Caption: Click here for additional data file
Genes (507): P2RY13, HNRNPA3, LTBP3, TPP1, DDX5, PLXNC1, IMP4, STAT2, HCK, GNG10, CEACAM4, SYNE2, FGFRL1, MTX1, DYSF, TALDO1, XPO6, TC2N, CEP19, NARF, PAFAH1B1, ARAP1, MMP25, PARP8, PRRG4, LMTK1, CR1, UBC, RNF141, ALOX5, TUBB4B, SCAP, SMARCAL1, USP10, NUMB, DGAT2, MEFV, ATP6V0C, ITGB2, FCF1, IGF2R, WLS, HNRNPUL1, SRRM1, STK36, USP33, IFRD1, MX2, TP53I11, TNK2, RAVER1, EIF3B, MME, PADI4, FYB1, HRH2, ALOX5AP, ABTB1, ADGRE3, PRKCSH, KIAA0040, INKA2, HP, NUCB2, NAE1, SIGLEC5, TUBA1A, AQP9, ACTR3, FOS, PYGL, AOC2, KAZN, RAB18, FOXO3, SEC14L1, U2AF1, VPS28, TFEB, IST1, SYNCRIP, TANGO2, NRBF2, ADGRG3, BMX, NECAB2, MGRN1, PFKFB3, LST1, CHD4, ACTG1, TCF25, STEAP4, GGA3, ARHGAP26, SEPTIN1, IKZF1, RUBCNL, RNASEH2B, ELAPOR1, BBS2, DOK3, SLC7A7, LRRK2, TMEM88, ANPEP, TOR2A, FGD3, SLC25A37, HAUS4, PGLYRP1, FRAT2, PLCXD1, ECHDC1, NADK, SGK3, SLC37A3, ARFIP1, SIRPA, GRINA, NATD1, MICAL1, IKBKB, STX7, APBB1IP, MGAM, TAFAZZIN, LAT2, WASHC5, PDLIM7, VASP, MMP9, UBE2B, ATG16L2, H3-3B, CFL1, SNAP47, SENP7, TCF7, BAZ2B, MNDA, EIF1AD, TLE3, TNRC18, HIP1, MYL4, CEP57, PHC2, FFAR2, LTAP1, KLF4, TNNT3, KPNB1, HERC4, TGFA, NIBAN1, SCAMP2, NEDD9, EIF3E, PANX2, ARHGAP27, RNF157, MEGF9, DPH1, TRIP12, FBXL5, LIMK2, MAGED1, NDEL1, SLC12A6, PROK2, FCGR3B, KPNA4, ZFP36, WAC, TNFRSF10B, MXD3, SLC35B1, TBK1, IFIT3, ANXA3, LMBRD1, GAB2, PPP1R3B, LRG1, BEST1, RGS2, QARS1, CCNJL, ZC3H6, TREM1, PDCD2, EGLN1, SLC11A2, DDX60L, SIPA1L1, BASP1, NT5C2, SEL1L3, HYCC2, PPP1R12B, SIT1, LILRA6, MANBA, RNF19B, TBC1D20, AMPD2, SRRT, GPR27, APOBEC3A, SRPK1, RNF24, NABP1, CSF3R, CNTNAP3B, ICAM3, QPCT, SERP1, NDUFB5, BCL3, MAP2K6, CERT1, DENND5A, GAR1, PEAK3, RHOT1, TSEN34, TNFSF14, BKGD, CHD1L, OSGIN2, POLR2H, ETS2, ZFAND2B, HMGB1, ORM1, LITAF, WDFY3, CCND3, ASAH1, ALPL, LIN7A, SRSF5, CD1D, PLIN5, RPS2, IL1RN, CHI3L1, SLC3A2, SERPINA1, SLC16A3, CDA, RPS3, DENND3, YY1AP1, NTNG2, IFITM2, PRKAR1A, ATP1A1, BPI, SYNRG, H4C14, PTPRA, NSFL1C, ZFAND3, CEACAM1, PCNX1, ACADVL, GAS7, ZFP36L1, SLC11A1, CTSS, ARPC1B, HSPA6, CD14, SF3A1, SUN2, SEPTIN9, GMPPA, ANP32A, PABPC1, EEF1A1, TMBIM6, SNX27, PHF21A, BST1, FRAT1, MCRS1, CXCR1, CLEC4D, CCPG1, ABHD5, DGKA, TNFAIP3, KRT23, PPP1R18, APC, HSPA5, RWDD1, HMGB2, TNFRSF10C, CTSB, CREB5, LRP10, ZYX, IFIT2, SHISA5, CXCR2, MPZL3, HAL, P4HB, CARS2, SULT1A3, MAX, WARS1, KREMEN1, FPR1, SH3GLB2, ETS1, FLT3, KRI1, NCF2, CYP4F3, CNDP2, CHKB, SCARF1, RABGGTA, HLA-DQB1, SELL, GLUL, DAPK2, DPH7, FCGRT, EGR1, GAS2L1, SAMD8, MARK3, CSDE1, NUP214, AKAP9, STX3, TLR1, MAPKAPK3, ARHGAP9, RETREG2, IFNGR2, EPHX2, ARAP3, KATNA1, GSS, IL1R1, ZNF639, PIP4P2, CMTM2, KIF13A, ZNF281, EIF3I, PLA2G6, KCNJ15, MANSC1, ANXA2, ZBED11, S100A9, OPLAH, ABCA1, CEP120, MROH1, NOP53, DHRS12, TLR8, DDIT3, GLIPR1, CRISPLD2, IRAG1, SBNO2, FTH1, RSL1D1, NAT9, MLH1, TBL1X, RELB, TREML2, ARG1, BCL11B, DOCK5, FCGR3A, GADD45B, LRRC8A, PPIG, ITM2B, CYSTM1, NAMPT, SORL1, NDE1, LILRB2, USB1, ZDHHC7, C5AR1, MSL1, RBM47, NPRL3, DMTN, NPL, SLC45A4, HNRNPDL, GK, TRAPPC13, SAP30BP, S100A12, MAN2C1, TECPR2, MRPL28, EIF4G1, MCTP2, MTHFS, NLRP12, MPZL1, SIRPB1, SYCP2, KCNJ2, MBOAT7, CD9, S100A8, IRF5, PXN, SLC26A11, TNFRSF1A, CSF2RB, RASGRP4, RBM39, TLR4, FCGR2A, IRAG2, CEACAM3, DSC2, OLA1, GALK2, ZDHHC18, SEMA4D, TSC1, TNFSF10, RTN3, CHST15, FKBP5, ADM, LRRC4, NAP1L1, ACSL1, CFLAR, VNN2, DEK, GSPT1, VCAN, BCL2A1, CCNL1, SLC7A6, KDM6B, TRIM25, TFIP11, BCL6, GOLGA8B, FOSL2, ARRB2, CHD8, BTNL8, CLEC4E, ENTPD1, MTARC1, JAML, MXD1, CLEC4C, AOC3, TRANK1, TMCC3, SMAP2, SIVA1, ATP11A, GCA, NDST2, SIPA1L2, FKBP15, STING1, TNFSF13, TMEM71, CERS5, QTGAL, NCF4, NCF1, COMMD10, SLC2A3, SDCBP, BRD8, PHF12, DDX24, LILRA2, AMT, RAC1, THEMIS2, NPEPPS, CASP8, VMP1, MYADM, B2M, ABCF3, IGF1R, TPST1, CLN3

Column: Table3.xlsx-Supplementary_Table_3-Unnamed_3; Table3.xlsx-Supplementary_Table_3-Unnamed_4
Caption: Click here for additional data file
Genes (509): ADM, GK, NATD1, LILRA2, SYCP2, ABHD5, CMTM2, CHKB, OSGIN2, MANBA, CEACAM3, LRG1, NCF2, CCNJL, ARG1, ATP1A1, AMT, EIF3B, TAFAZZIN, TSC1, ZFP36L1, S100A12, MANSC1, TBK1, ABCF3, HNRNPA3, TFEB, FKBP15, NLRP12, NAE1, SEMA4D, ATP6V0C, FGD3, KAZN, SBNO2, GPR27, LRRK2, GMPPA, TANGO2, SRRT, NEDD9, TFIP11, SYNE2, BAZ2B, P2RY13, SEPTIN9, MAN2C1, SIVA1, VNN2, RELB, MAP2K6, HSPA5, SLC11A2, LTBP3, YY1AP1, P4HB, MXD1, HAUS4, SLC37A3, ALOX5AP, ZNF639, DPH1, SYNRG, LMTK1, CSF2RB, ARAP1, SAP30BP, IRAG1, SLC35B1, RAC1, ASAH1, CLEC4E, IGF2R, NDEL1, PYGL, CYSTM1, NDUFB5, AOC2, FRAT2, PPP1R3B, CEP120, SIRPB1, WDFY3, SRPK1, ZDHHC7, FOS, SULT1A3, TNRC18, SGK3, CRISPLD2, APBB1IP, CHD4, EIF3E, ZYX, QARS1, TMEM71, PRKAR1A, SCAP, CNDP2, ANXA3, MYADM, SIRPA, WLS, GAS2L1, SNAP47, TNFAIP3, RNASEH2B, DHRS12, CXCR1, KREMEN1, NUP214, NCF4, FYB1, MGAM, RPS2, TNFRSF1A, FRAT1, KLF4, USP10, HNRNPDL, SLC16A3, SLC7A6, CCPG1, IMP4, PEAK3, CSDE1, HMGB2, EPHX2, IFIT3, POLR2H, KCNJ2, TBL1X, S100A8, TPP1, ARHGAP9, CTSS, IFRD1, STING1, ZNF281, LITAF, CR1, TNFSF14, CEACAM1, FCGR3A, CLEC4D, SENP7, CDA, BKGD, OPLAH, MTHFS, VCAN, SLC3A2, TRIP12, NIBAN1, DGKA, NSFL1C, NPEPPS, ZDHHC18, GGA3, DENND3, BCL11B, ARHGAP26, ITM2B, TRIM25, KRT23, KCNJ15, GLUL, ALOX5, CYP4F3, AKAP9, MAX, HRH2, ANPEP, ITGB2, ENTPD1, TNNT3, FLT3, SAMD8, ETS1, FCGRT, MMP25, HYCC2, ZFP36, CFLAR, HP, TUBA1A, PTPRA, EGR1, AQP9, VASP, CASP8, RPS3, VMP1, CSF3R, TNFRSF10C, MEF2B, CFL1, SEL1L3, GAS7, NPRL3, GSPT1, CHD8, IGF1R, ATG16L2, HLA-DQB1, MX2, GLIPR1, BASP1, EIF4G1, SIGLEC5, NPL, MGRN1, PPP1R12B, MTX1, STAT2, TNFSF13, ABCA1, IFIT2, GNG10, IFNGR2, CTSB, DEK, PABPC1, RWDD1, NUCB2, SIT1, TRAPPC13, GAB2, SIPA1L2, MLH1, SH3GLB2, KRI1, BCL6, RNF24, SEC14L1, MICAL1, SRRM1, RSL1D1, DPH7, ZFAND3, MMP9, RGS2, DDX60L, BBS2, TALDO1, ACSL1, ACTR3, NAT9, MSL1, HERC4, EGLN1, SMARCAL1, RAB18, PLCXD1, IRAG2, STEAP4, ACADVL, LRRC8A, BCL2A1, FPR1, CLN3, LIMK2, PPP1R18, ELAPOR1, ZBED11, CHST15, DGAT2, ETS2, LST1, PCNX1, PLA2G6, NDE1, TP53I11, ANXA2, IKZF1, DAPK2, CEP19, RBM47, RTN3, LIN7A, USP33, TNFRSF10B, DENND5A, TMCC3, TLR4, SHISA5, MARK3, AMPD2, SERP1, BST1, CNTNAP3B, RNF19B, TUBB4B, SLC45A4, MEFV, RNF141, IFITM2, FOSL2, LILRA6, SERPINA1, SLC25A37, B2M, TBC1D20, KIAA0040, IKBKB, BTNL8, DSC2, TLR1, TNK2, FOXO3, DDX5, PADI4, CERS5, NUMB, NCF1, S100A9, FTH1, TCF25, MCTP2, BEST1, GALK2, TREM1, SLC2A3, RHOT1, FCGR2A, PHF12, OLA1, TGFA, MYL4, MAPKAPK3, IL1RN, IRF5, COMMD10, MTARC1, PLXNC1, MEGF9, UBE2B, VPS28, PHC2, BCL3, EEF1A1, SYNCRIP, SLC26A11, MCRS1, LILRB2, MNDA, CLEC4C, KATNA1, ALPL, PDCD2, ARHGAP27, CERT1, ARFIP1, SIPA1L1, DOK3, CHD1L, KPNA4, UBC, PRRG4, KPNB1, NAP1L1, HNRNPUL1, PIP4P2, PLIN5, SEPTIN1, RETREG2, DMTN, ABTB1, BRD8, TMBIM6, TSEN34, ADGRG3, SRSF5, HSPA6, MAGED1, ZC3H6, RUBCNL, PDLIM7, APC, TOR2A, FGFRL1, NECAB2, CCND3, WAC, KIF13A, FCGR3B, DOCK5, SMAP2, ACTG1, PAFAH1B1, CD9, LMBRD1, NARF, IST1, PARP8, TC2N, FKBP5, TNFSF10, LRP10, BPI, CCNL1, DDIT3, EIF3I, ARPC1B, CARS2, IL1R1, GCA, HMGB1, TECPR2, LRRC4, WARS1, NADK, CHI3L1, STX3, ATP11A, STX7, FBXL5, CD1D, INKA2, ADGRE3, TPST1, KDM6B, RNF157, SCAMP2, SCARF1, GOLGA8B, DYSF, RASGRP4, JAML, PGLYRP1, GAR1, U2AF1, CREB5, DDX24, SLC11A1, ARAP3, NDST2, QPCT, PHF21A, C5AR1, HAL, SLC12A6, PANX2, SNX27, SORL1, LTAP1, RABGGTA, SOD2, SELL, THEMIS2, SUN2, H3-3B, CEACAM4, CEP57, PFKFB3, TCF7, EIF1AD, USB1, CXCR2, PRKCSH, STK36, APOBEC3A, TLE3, NTNG2, TREML2, WASHC5, HCK, MME, NOP53, MXD3, H4C14, QTGAL, NAMPT, CD14, SF3A1, TRANK1, AOC3, MPZL1, ANP32A, RAVER1, GADD45B, MROH1, GSS, PXN, PPIG, MBOAT7, MRPL28, SDCBP, NRBF2, LAT2, ORM1, HIP1, ARRB2, FFAR2, NABP1, ICAM3, BMX, TMEM88, GRINA, FCF1, NT5C2, PROK2, ZFAND2B, MPZL3, XPO6, TLR8, SLC7A7, ECHDC1, RBM39
